Paper: PMC12166576
Source: Rummagene, which extracts columns of genes from supplementary tables. Genes are given as human symbols even where the study used another organism, and not in the table's order.

Column: 12935_2025_3854_MOESM1_ESM.xlsx-Filtered_Data_DAVID_Analysis-Name
Genes (659): MADCAM1 NIPAL4 RASSF10 RBM14-RBM4 FAM47E-STBD1 SLC26A8 ANTKMT MMP21 EMILIN1 HES4 SELENOO DYNLT3 RAPSN D2HGDH MKRN2OS FBXL22 PLEKHG4B VGF H2BC14 SOX15 RHBDL1 SCO2 H2AC15 IFNAR2-IL10RB MYH11 TEX22 PHLDA2 GPT TMOD1 H4C11 PRSS35 SCNN1D AGRN TEDC1 ADGRF3 CYP2D7 SLITRK6 SCAMP1 NPIPB9 LBHD1 TMEM266 TC2N IGFBP7 FAM20C ERBB4 B4GALNT4 OPN1SW OR2A42 PRR36 ZNHIT2 TNF TOR4A TPGS1 IGFBP5 CA9 SOWAHD EDDM13 CAPN15 C20orf144 RCBTB2 ZFPM1 CYSRT1 CCDC17 FAAP100 CFAP126 NXF3 MYH7B NTF4 H3C10 FAM86B2 PDF HRNR SLC2A4RG TAS1R3 HPDL SCIMP MAP3K10 ACHE PEX11G TRIM6-TRIM34 MICOS10-NBL1 SBNO2 ESPN SLC25A34 SH3TC1 RUNDC3B ZNF579 TEPSIN RNF126 NPY1R PPDPF RSKR MRPL20 APOE SPTBN5 ENDOG SLC16A8 ACAP1 CORO7-PAM16 C11orf91 HTR2B SPDYE12 PCSK6 SLC67A1 CCDC78 MMP25 H2AC18 ARHGAP39 JOSD2 CEBPD HS3ST3A1 NPIPA3 PIGQ SLC26A1 CEACAM16 SMIM32 LIMS4 REXO1 UBE2B H3C15 LDLRAD2 ALOX12 H2AC19 IKZF3 H3C13 DNAI4 ST8SIA5 KLHL35 NOTCH1 MAFB LIMS3 CEMP1 FAAP20 MICALL2 RAET1E SHANK3 RFTN2 CPNE5 KBTBD11 HAS1 BEST3 KLHL38 ADAP1 FAM174C SYT7 AKR7A3 MPP7 TMEFF1 STAR MTLN MYO15B RNF207 ZNF668 FOXO6 CNTN1 AGBL3 BRAT1 CHCHD10 GLTPD2 MZT2B DRD4 IER5L ZNF771 RNF224 WDR90 ERVV-2 DCST1 PLAC8L1 CCDC39 KIAA0408 BAIAP3 KLF14 PLEC NAALAD2 H3C2 GATD1 ABCA7 ZNF750 MIF ITPKA H3-4 NME1-NME2 HAGHL SIRT6 CRX RIMBP3 PTCH2 USP6 CDRT4 CHMP6 PLCG2 NDUFS5 H1-4 SERPINE2 SLC6A16 USHBP1 INAFM1 GRIN1 CCR6 RFX1 CEBPB EPPK1 MIB2 SIGLEC15 METRN LIPE ZNF135 HBG2 NICOL1 SYCE1L AHDC1 CACNG7 TRIM39-RPP21 GKN2 CYBA DNASE1L2 ATG9B PSORS1C2 GPAT2 GLI4 ADM5 PLXNB3 RHD ALKBH7 KRT86 CMTM1 CCDC183 H2AC20 AMH LRAT PCDHGA11 NUTM2B FBRSL1 HELZ2 HSD17B3 TAS2R50 ARHGAP20 TRPC5 WFDC13 ZMYND10 XKR9 ACAP3 RNASE10 PGM5 CHRNA7 TUBB2B KLRK1 MUC4 FCRLB REX1BD FGF22 GCOM1 MESP1 SLC39A4 APCS RAVER1 FAM229A NPY4R CNFN BIK SLC49A3 MAB21L3 C22orf23 ISG15 CBARP NCOR2 SEMA6D CILP2 PANX2 PCSK4 NDUFC2-KCTD14 SIGLEC16 STIMATE-MUSTN1 AVIL CEP170B A2M HPGD SPDYE5 ALDH8A1 A1BG OR2H2 FAM117A THEM5 SCRIB CRACDL H4C12 ZNF596 INTS1 TMEM145 TGFBR3L MT-ND6 IQCJ-SCHIP1 H2AC6 SLX9 MACROD1 FBXL6 SULT1A4 SOCS1 FZD8 GDF1 MAMDC4 PITX1 H2AC11 CNTN2 SPATA46 F12 RASSF9 COL1A1 NKX6-2 APOBEC3D LYSMD3 SPATA31D4 DDI2 ABHD17A CTU1 CITED4 NME3 ACCS ANXA2R TEDDM1 FAM241A KCNK7 EFNA4-EFNA3 GALR2 RAB40AL HBG1 KLRC4-KLRK1 AS3MT VMAC PIEZO1 ADAT3 GRIN2C SLC75A1 HNRNPA1L3 VASN LTBP3 ZNF775 CCDC85B TLCD4-RWDD3 DDT HSD17B1 SLC9B2 RPLP2 NDUFB7 IL11RA SPDYE16 DUSP28 CFAP300 C21orf58 URGCP-MRPS24 CFAP119 ABHD16B MROH6 DEMA1 CLDN3 ODAD4 SP5 FMC1 PLPPR3 LRRC36 MACROH2A2 RUMY1 DERL3 GNAZ LRRC73 BICRA PPP1R16A KCNG2 SYCE1 NDUFAF8 MAP6D1 PKMYT1 ELAVL2 PPAN-P2RY11 DNAJB7 TRAM1 DOHH PKD1 TESMIN ZDHHC11B PEDS1-UBE2V1 RADIL ATP5F1D FAM131C PSG7 CFD PRRT3 FOXD3 TYMP NPIPA8 MED16 MEX3D LILRB3 KCNC4 LRRC26 TRAPPC12 ZNF628 CAVIN3 PCSK1N SPANXC SKOR1 PWWP2B PRSS55 H4C14 LYL1 LRRC15 NPIPA7 CLDND2 NUTM2A BICDL2 WFIKKN1 C1orf35 AKNAD1 TREX2 H1-10 HUS1B ZNF503 ARL14 DUS3L TNFRSF6B SEMA4A ADAMTS7 LIME1 NOXA1 BOLA2 ZNF593OS MROH1 FAM43A ZNF703 FBXL15 RHPN1 UCN LRRC24 KCNAB3 FAM171A2 RABAC1 SCAND1 KCNV2 REEP1 LUM PEX39 H2AC17 UTP14C HDAC10 TRABD GPX2 SPDYE2B AP5Z1 H2AC13 HES7 CCNO SCRG1 EDARADD EIF3CL IDUA SH2B2 SIVA1 TBC1D3B FBXO16 ZNF580 SEPTIN1 FSCN2 CTXN1 FLRT1 PGLYRP3 TELO2 MNX1 SLC34A3 SPPL2B OR10A2 PLCXD3 VSTM5 TMEM160 CASKIN1 FAM227B NDUFS7 ZNF296 HBB TLNRD1 SHLD3 ODAPH SLC6A12 CKLF-CMTM1 AHRR SOD3 BMP3 EPCIP GJC2 PCDHGB4 TBX1 XAGE1A CPED1 SPATA32 WDR97 UBE2D1 MEF2B SIGIRR MYCT1 SCART1 PRR7 ZNF428 TTC36 COMTD1 CCDC194 CDK5R2 ENKD1 KLRC1 SAXO3 F2RL3 S1PR4 CHADL PCDHGA6 MAB21L2 ASB16 MZT2A ACTL10 HBA1 SMIM39 MFSD2B TMEM238 FCGBP MYH3 C7orf25 LTC4S ZNF837 NFATC1 UPK3BL1 CCDC200 TMED7 LOXL1 RTN4RL2 MED30 PNPLA1 ENG RNF208 RUNDC3A TH CCR10 SLC33A2 C20orf204 MUC5AC HSD17B13 MPPE1 NRTN CLEC2B MYO1H STAG3 BCAR1 ECM2 LRP3 ALDH1L2 PCDHGA12 EID3 THAP2 IRF7 ANGPT1 LMNTD2 LTBP4 MFSD12 SCX IER3IP1 SPACA6 TMEM191B EPHA1 OPLAH SACK1H C2CD4D ZNF593 GGN CIMAP1B DCST2 PIDD1 HLA-DQB1 TRIM73 SAMD11 CHTF18 TONSL PKIB TSPO CYP2A6 LAMA5 SCARF2 NOC4L SAMD15 CD5 CLIC3 ARVCF NUBP2 TMEM182 NAPRT CAPS MRI1 GOLT1B EXOC3L1 MMP23B NPDC1 ALK PSAPL1 TNRC18 PODNL1 ATP5ME DUSP23 TLCD3B NTN3 ASIC3 KCP SPATC1L FKBP2 ASIP PLIN4 C11orf87 SLC22A1 GPR183 AMN HLX TNFRSF13C ATAD3C ETFRF1 APC2 C8orf44-SGK3 CHST6 RGPD3 ARHGAP4 NTNG2 FNDC10 MAP1S RPL27 CPTP FAM110A TVP23C-CDRT4 UPK3B AZGP1 AGAP2 H2BC1 MRPL53 LHB ZNF414 ASGR1 LRRC19 P2RY4 GJB7 DND1 NDUFS6 KLF2 MATN1 G0S2 LEFTY1 CDH23 ZNF865 NMU PLA2G4B C1orf122 C2orf81 ZNF688 PRKCG TCIRG1 NHERF2 FBXL8 JUND

Column: 12935_2025_3854_MOESM1_ESM.xlsx-Filtered_Data_DAVID_Analysis-Gene_ID; 12935_2025_3854_MOESM1_ESM.xlsx-Filtered_Data_DAVID_Analysis-ENSEMBL
Genes (656): P2RY4 CCDC17 HUS1B SEMA6D ALDH8A1 EDARADD MPPE1 RNF126 ZNF596 TMEM145 NFATC1 MMP23B CNTN2 CBARP C8orf44-SGK3 GNAZ TRIM39-RPP21 XAGE1A BICRA TAS1R3 NME3 RUMY1 GOLT1B TBC1D3B IL11RA CCDC78 TRAPPC12 EPCIP FCRLB NTNG2 NOTCH1 OR10A2 RASSF9 BAIAP3 SPACA6 ITPKA SLC9B2 ALK PDE4C TNRC18 H3C2 FLRT1 SEPTIN1 SLC6A16 RADIL LUM SKOR1 NDUFB7 ZNF703 SLC34A3 RSKR MRPL53 RHD RUNDC3A CCR10 MZT2B NPIPA3 BCAR1 SCRIB TRABD CAPN15 PSG7 RASSF10 LYL1 ZNF579 MACROD1 RNF224 CFAP126 CIMAP1B CYP2A6 NPIPB9 H3-4 AS3MT H2BC1 TRPC5 ZNF428 EXOC3L1 HSD17B3 KCNAB3 SLC67A1 HBG1 FBXO16 RAVER1 CDK5R2 IER3IP1 TH C7orf25 CCDC200 ACTL10 MED30 EID3 C22orf23 ZNF503 KCNG2 PGLYRP3 RHBDL1 SLC49A3 ETFRF1 TEX22 FAM241A C11orf91 KLF14 PRRT3 ZNF414 XKR9 HTR2B SCRG1 PLEKHG4B ZDHHC11B MYH3 C2orf81 GPAT2 COL1A1 SELENOO CRACDL MMP25 AHRR MAB21L3 ADAP1 MAMDC4 KIAA0408 SEMA4A MYCT1 APCS PIEZO1 PEX39 SCIMP FAM229A H3C15 C11orf87 NPY4R SULT1A4 TNFRSF6B H3C13 AGRN NPY1R COMTD1 ATAD3C PLAC8L1 HBB ZNF837 CORO7-PAM16 APOE TMEFF1 RTN4RL2 TGFBR3L MIF SCART1 ELAVL2 JOSD2 H2AC11 SYT7 SPTBN5 MYH7B CNFN ISG15 PLIN4 AKNAD1 SLC26A8 BMP3 PIDD1 CNTN1 CILP2 LIPE TEDDM1 NME1-NME2 SPDYE12 CAPS SERPINE2 H3C10 PKMYT1 REXO1 SOD3 GJC2 CCDC183 RPLP2 ZNF296 ERBB4 GCOM1 H2BC14 ANGPT1 ADAT3 TRIM6-TRIM34 PRSS35 GJB7 MIB2 VGF LIMS4 SOCS1 ZNF668 ANXA2R DNASE1L2 ZNF775 RUNDC3B REX1BD KCNV2 LAMA5 H2AC20 TUBB2B DNAI4 CEBPD TNFRSF13C SLC6A12 PEX11G DDI2 RFTN2 DCST2 LRRC26 H2AC13 FKBP2 PKIB SAMD15 AKR7A3 CFAP300 AZGP1 MAFB SYCE1 ASGR1 NUTM2B TEDC1 SLITRK6 UTP14C IFNAR2-IL10RB ANTKMT DUS3L FAM174C USP6 ENDOG MRI1 PPAN-P2RY11 FNDC10 EFNA4-EFNA3 FZD8 MROH1 CLEC2B CPTP GDF1 BEST3 TREX2 APC2 SPATA32 TMEM160 TLCD4-RWDD3 ODAD4 NKX6-2 LIMS3 ASB16 PRSS55 LRRC19 FAM86B2 CRX ARHGAP39 EPPK1 SYCE1L CFAP119 ACHE IDUA SLC22A1 MZT2A C21orf58 SPPL2B PLCG2 SAMD11 SIGLEC15 PSAPL1 RIMBP3 ZNF865 ZNF688 ASIP ENG G0S2 PRR7 STIMATE-MUSTN1 UPK3B SH3TC1 SAXO3 NAALAD2 PPP1R16A DRD4 VAMP7 AHDC1 SLC2A4RG RAPSN GRIN1 PTCH2 CCDC85B HSD17B1 SPDYE2B SLC33A2 HAS1 ERVV-2 TYMP FAM227B MRPL20 DUSP28 SLC75A1 VASN FAM110A URGCP-MRPS24 STAG3 CHST6 BIK FAAP20 FAM43A H1-4 C20orf204 KRT86 H2AC15 NUBP2 UCN PDF PCDHGA12 TMEM238 NTF4 ZNF771 STAR INAFM1 D2HGDH SLC39A4 SCAMP1 MACROH2A2 TC2N NPDC1 DDT POLR2J3 NDUFS6 NAPRT SPATA46 TESMIN IGFBP5 ATP5F1D MAP3K10 TVP23C-CDRT4 TPGS1 HSD17B13 WDR97 EDDM13 LTBP3 ARHGAP20 MROH6 H4C14 HRNR ADM5 IRF7 PEDS1-UBE2V1 UBE2B DERL3 ALOX12 GPX2 PRKCG ZMYND10 TBX1 A1BG SCO2 PRR36 PKD1 PITX1 SHANK3 ADGRF3 PHLDA2 TSPO HLA-DQB1 HELZ2 GGN TMEM182 KLRK1 LRRC36 CAVIN3 PCSK6 EPHA1 HES7 FAM20C RFX1 DCST1 HLX CPED1 PLEC ARHGAP4 SHLD3 NTN3 C1orf122 C1orf35 LRRC15 NUTM2A PGM5 RCBTB2 AVIL MED16 CCNO SLC16A8 MMP21 LOXL1 CFD BRAT1 NPIPA7 CTU1 LTC4S WDR90 LRRC24 WFIKKN1 PPDPF RBM14-RBM4 SCX ARL14 RAB40AL MESP1 HPGD SIVA1 LTBP4 RABAC1 ACCS KCNC4 RNF208 ALDH1L2 CASKIN1 PLA2G4B CHADL LRRC73 NMU CITED4 MUC4 WFDC13 FOXO6 VMAC CMTM1 DND1 TNF FCGBP MFSD12 RHPN1 CCDC194 GPT CA9 HS3ST3A1 MADCAM1 HAGHL CHMP6 ATG9B GPR183 GALR2 CLDND2 CYBA FBXL6 CPNE5 PSORS1C2 PCDHGA11 FAM171A2 FBXL22 LMNTD2 SPANXC ARVCF MYO1H INTS1 ABHD17A KCP PANX2 LRAT S1PR4 SOX15 THAP2 ZFPM1 REEP1 AMH SCNN1D HBG2 HDAC10 NOXA1 CHRNA7 DUSP23 CEACAM16 CLDN3 ADAMTS7 NHERF2 IGFBP7 MFSD2B ASIC3 GLTPD2 SLC25A34 BOLA2 H4C11 ABHD16B IER5L LBHD1 PCDHGA6 H2AC18 F12 ATP5ME ECM2 FMC1 OPN1SW OR2H2 SBNO2 HPDL KBTBD11 SH2B2 TTC36 NXF3 KLF2 ZNF593OS SPATC1L GKN2 NRTN GLI4 TOR4A EIF3CL LRP3 PCSK1N JUND LDLRAD2 SIRT6 DYNLT3 ST8SIA5 CYSRT1 TLCD3B RNF207 THEM5 CLIC3 MAB21L2 FBXL15 FBXL8 SP5 A2M ZNF580 CDH23 NDUFS5 PLXNB3 DEMA1 FBRSL1 TMOD1 FOXD3 LILRB3 PCSK4 TAS2R50 TRAM1 CEP170B ESPN CTXN1 C20orf144 ZNHIT2 H1-10 B4GALNT4 VSTM5 GRIN2C SLC26A1 BICDL2 DNAJB7 MKRN2OS H2AC19 NOC4L FAAP100 SOWAHD METRN TELO2 FAM47E-STBD1 TONSL MAP6D1 CKLF-CMTM1 SPATA31D4 CCR6 SIGIRR TCIRG1 HNRNPA1L3 MAP1S MNX1 NDUFC2-KCTD14 ZNF750 RGPD3 TMED7 UPK3BL1 ACAP1 TEPSIN DOHH ZNF628 PLPPR3 ZNF593 SMIM32 TMEM266 USHBP1 LYSMD3 FAM117A PLCXD3 SCAND1 F2RL3 ODAPH H4C12 HES4 CEMP1 CCDC39 RAET1E ENKD1 MYH11 KLHL35 TMEM191B NPIPA8 PWWP2B HBA1 SCARF2 AGAP2 KLHL38 CEBPB OR2A42 SMIM39 ACAP3 SLX9 TRIM73 H2AC17 FGF22 CACNG7 SACK1H CHTF18 H2AC6 NIPAL4 IQCJ-SCHIP1 ZNF135 CHCHD10 FAM131C PNPLA1 TLNRD1 GATD1 AP5Z1 C2CD4D IKZF3 LHB CD5 CDRT4 OPLAH UBE2D1 MPP7 MUC5AC AGBL3 NICOL1 EMILIN1 MYO15B MEX3D SPDYE16 KLRC1 FSCN2 APOBEC3D AMN SIGLEC16 LIME1 RPL27 NDUFS7 MICALL2 NDUFAF8 SPDYE5 KCNK7 PIGQ ABCA7 PCDHGB4 ALKBH7 RNASE10 PODNL1 MATN1 MTLN LEFTY1

Column: 12935_2025_3854_MOESM1_ESM.xlsx-Upregulated_Genes_UG-Name
Genes (567): MZT2B PLXNB3 NRTN SPPL2B CFD CEBPB MYO15B CCDC17 LEFTY1 CHADL PPAN-P2RY11 PCDHGA6 XAGE1A PWWP2B ODAD4 AGRN H3-4 SYCE1L F2RL3 DNAJB7 RSKR MED16 AHRR CYP2D7 FGF22 CYBA CBARP P2RY4 MZT2A GPT H2AC19 CRX SPTBN5 H2AC15 TRABD BCAR1 WFDC13 SLC22A1 ZNF750 ALOX12 SPATA46 PRKCG SCARF2 CACNG7 HPDL C22orf23 C2orf81 FBXL15 TTC36 GALR2 ADAT3 FAM131C CPTP KBTBD11 HES7 F12 GPAT2 TEDDM1 STIMATE-MUSTN1 SIVA1 NFATC1 DND1 MRI1 NICOL1 HSD17B3 LIMS4 LRRC19 SOCS1 SIRT6 PGLYRP3 VGF PSAPL1 H2BC14 CCDC200 H1-4 LTBP4 TMEM238 SPATA32 ACAP3 INTS1 HSD17B13 NHERF2 MAB21L2 LOXL1 RASSF10 GGN SLC33A2 DOHH MNX1 NPY4R KLRC4-KLRK1 H2AC20 AMN SOD3 HELZ2 PLIN4 ZNF771 FCRLB C20orf144 OR10A2 IRF7 NAPRT ABCA7 OR2H2 RNASE10 METRN FAM43A TRPC5 ZNF593OS CCNO OPLAH GPX2 PEX39 SPDYE5 ABHD16B CCDC194 C2CD4D ARHGAP39 MRPL20 SCART1 C1orf35 FCGBP IKZF3 HES4 NDUFB7 FBRSL1 SLX9 H2AC6 PIDD1 HLA-DQB1 C8orf44-SGK3 LYL1 SYCE1 H2AC17 COL1A1 PKD1 C11orf91 HRNR ASIC3 OR2A42 SCRG1 HUS1B SIGLEC16 KCNAB3 JUND CAPN15 HS3ST3A1 RAVER1 ALDH1L2 PDF ZMYND10 APC2 SOX15 IDUA ARHGAP4 FAM20C HBG1 TAS1R3 H3C2 RBM14-RBM4 TGFBR3L ZNF580 PIGQ B4GALNT4 RHD CHMP6 PPDPF LILRB3 BICDL2 EMILIN1 PCSK4 SAMD11 CMTM1 ALKBH7 TRIM6-TRIM34 MATN1 ZNF414 ZNF668 CLIC3 AKR7A3 SPANXC ASGR1 LMNTD2 RGPD3 BOLA2 HBB TMEM266 MT-ND6 AZGP1 H2AC13 MACROD1 PRR7 FAM110A ISG15 MYH3 UPK3BL1 NOC4L CLDND2 BIK ZFPM1 SH2B2 RNF224 HDAC10 PIEZO1 TMOD1 TMEM145 PCDHGA11 FNDC10 TVP23C-CDRT4 SPATC1L FOXO6 PLEC NDUFS5 ALK ACHE TONSL TYMP C20orf204 TAS2R50 MTLN SAMD15 H3C13 TNF CDH23 ASIP ESPN RHBDL1 FOXD3 LRRC26 ENG HAS1 SELENOO LTBP3 EPHA1 ZNF579 MROH6 SP5 TELO2 ATG9B ZNF596 BAIAP3 JOSD2 ENKD1 MAP3K10 D2HGDH PLA2G4B CTU1 RNF207 CILP2 GATD1 MYH11 KLF2 KCNK7 ZNF703 ANXA2R PLPPR3 SLC26A8 PKMYT1 ACAP1 ZNF628 SKOR1 CHTF18 TBX1 RNF208 GLI4 LRRC73 H1-10 NMU PCSK6 ADAP1 RABAC1 NPIPA3 FAM171A2 CAVIN3 MMP21 C7orf25 GDF1 ZNF503 HBG2 PLEKHG4B SLC9B2 EDARADD CTXN1 SCIMP MFSD12 IER5L SIGLEC15 FBXL8 AP5Z1 URGCP-MRPS24 DNASE1L2 REXO1 KCNC4 EFNA4-EFNA3 DEMA1 TESMIN H3C10 PHLDA2 ADM5 SPDYE16 MUC5AC SCAND1 TOR4A CLDN3 SHANK3 TMEM191B SLC2A4RG NPIPA8 DUSP28 IL11RA RFTN2 CEBPD ZNF593 HLX EID3 TNFRSF13C H3C15 NDUFS6 MFSD2B DDT PANX2 TSPO LAMA5 MIF PEX11G NKX6-2 UPK3B GJB7 NME3 G0S2 LTC4S CNFN LRRC24 ATP5ME ENDOG CCDC183 FAM174C SLC49A3 PODNL1 STAR RPL27 PNPLA1 ZNF865 GRIN2C SPDYE12 NTN3 CYSRT1 KRT86 GCOM1 COMTD1 BRAT1 EPCIP PCSK1N VASN FAAP20 KCNV2 HBA1 MRPL53 TRIM73 RAET1E WDR97 PGM5 AMH TMEM160 TRIM39-RPP21 REX1BD SPACA6 CCDC85B ABHD17A USHBP1 PRSS55 THEM5 MEF2B ZNF296 CHST6 NPIPB9 SLC75A1 APOBEC3D DUS3L RFX1 FAM86B2 MESP1 VMAC RAPSN ST8SIA5 AGBL3 MMP23B HAGHL MMP25 MUC4 ADAMTS7 DRD4 CNTN2 PLCG2 SLC67A1 ITPKA IQCJ-SCHIP1 RTN4RL2 RAB40AL GLTPD2 H4C14 SLC26A1 DERL3 PRRT3 MADCAM1 CEP170B EXOC3L1 TH KLHL35 SPATA31D4 STAG3 H2BC1 ASB16 SH3TC1 SCNN1D RADIL UTP14C ATP5F1D FZD8 TCIRG1 MED30 PITX1 ZDHHC11B WDR90 MKRN2OS PCDHGB4 H2AC18 TNFRSF6B FBXL22 EDDM13 CORO7-PAM16 CAPS SLC16A8 LRP3 DUSP23 NTNG2 ZNF775 SOWAHD SEPTIN1 TLNRD1 RHPN1 SCX DCST1 GJC2 NIPAL4 KLF14 RUNDC3A MYO1H SBNO2 SACK1H TLCD3B TEX22 KCNG2 S1PR4 SAXO3 SLC39A4 ZNHIT2 MICOS10-NBL1 HTR2B TRAPPC12 NPIPA7 SCRIB FBXL6 INAFM1 NTF4 RNF126 ADGRF3 LHB CEACAM16 AVIL TPGS1 GPR183 C1orf122 FSCN2 CCDC78 ZNF428 GRIN1 LRRC36 PLAC8L1 A1BG FAAP100 MAP6D1 EPPK1 ZNF837 MAMDC4 UCN CPNE5 CA9 FAM229A RPLP2 IGFBP7 MAFB ZNF688 TEPSIN CDK5R2 ACTL10 SMIM39 ECM2 OPN1SW EIF3CL SLC25A34 MIB2 CHCHD10 TNRC18 CD5 H4C11 CFAP119 NDUFC2-KCTD14 PCDHGA12 CITED4 SEMA4A ARVCF MYH7B LIPE PRR36 NUBP2 CCR6 ANTKMT C21orf58 NPDC1 NDUFAF8 NUTM2A FBXO16 PPP1R16A TREX2 HSD17B1 TMEFF1 CCR10 SLC34A3 MAB21L3 MICALL2 CIMAP1B LIME1 C11orf87 KCP ATAD3C CRACDL ACCS NDUFS7 MEX3D SMIM32 WFIKKN1 SPDYE2B FLRT1 MROH1 APOE CYP2A6 NOTCH1 SLC6A16 CASKIN1 DCST2 MAP1S AS3MT AHDC1 MPPE1 ALDH8A1 NOXA1 MACROH2A2 ZNF135 TEDC1 SCO2 LBHD1 H4C12 H2AC11 BICRA CEMP1 SIGIRR

Column: 12935_2025_3854_MOESM1_ESM.xlsx-Upregulated_Genes_UG-ENSEMBL
Genes (564): BCAR1 G0S2 MAP6D1 MMP25 GLTPD2 TESMIN APC2 CCR10 SEPTIN1 CPTP SLC26A8 GJC2 COMTD1 CLDND2 EXOC3L1 MICALL2 LIMS4 TTC36 RHPN1 SOWAHD LAMA5 C8orf44-SGK3 GPX2 PLCG2 SIGLEC16 TEX22 HLA-DQB1 H2AC15 EIF3CL MIB2 ZNHIT2 KBTBD11 NPDC1 SCIMP TGFBR3L PRR7 H2AC6 SLC39A4 LBHD1 MAP3K10 KLF2 GPAT2 H3C10 SLC2A4RG FBXL15 SLC75A1 FNDC10 PLA2G4B SPDYE5 LTBP3 ZMYND10 BICDL2 S1PR4 NUBP2 TSPO OR2H2 CILP2 ZNF428 ZNF135 TOR4A ZNF593OS FBXL6 PHLDA2 NPY4R FBXL22 SOCS1 PCSK1N ZNF414 MRI1 RAPSN HPDL LIPE DERL3 PGM5 RHBDL1 BRAT1 NMU PSAPL1 CLIC3 BOLA2 RAVER1 CIMAP1B MATN1 H3-4 HSD17B13 SH2B2 REX1BD NME3 FAM174C PLIN4 KCNAB3 TAS2R50 VMAC CMTM1 LRP3 ST8SIA5 NDUFAF8 MNX1 MROH1 PRRT3 H2BC14 MED30 UPK3BL1 B4GALNT4 C20orf144 ARHGAP4 PCDHGA11 PCDHGA12 ANXA2R ABCA7 KCP RPL27 SIRT6 CCR6 H1-4 CCNO RNF224 ZNF771 AKR7A3 PEX39 ZNF580 CORO7-PAM16 OR10A2 ALK TREX2 PNPLA1 DRD4 MFSD12 H4C12 SIGIRR MRPL53 NDUFC2-KCTD14 MROH6 TONSL PCDHGB4 A1BG SCRIB PPP1R16A CCDC200 TRIM73 USHBP1 H2AC19 REXO1 LEFTY1 PCSK6 AP5Z1 MYH7B C21orf58 TRIM6-TRIM34 SLC6A16 GALR2 HSD17B1 GLI4 FZD8 TMEM191B ADAP1 APOBEC3D WFIKKN1 SCNN1D ZNF668 SCAND1 IRF7 JUND PDE4C TRIM39-RPP21 P2RY4 CDH23 PWWP2B SBNO2 MRPL20 TEDDM1 C11orf87 MMP23B ALDH8A1 CHMP6 CA9 H3C13 NPIPA8 HDAC10 SH3TC1 ZNF628 LTC4S ECM2 SIVA1 ZNF865 WDR90 STAR MUC4 CRACDL CEACAM16 ALKBH7 MACROD1 CHTF18 SLC49A3 HUS1B EPHA1 HRNR HTR2B H2AC17 SYCE1L SPDYE2B LRRC24 SOD3 GRIN2C TRABD SLC34A3 FAAP100 ARHGAP39 RFX1 VGF NAPRT ASGR1 BICRA NRTN FCRLB ATG9B SPATA46 SOX15 SMIM32 KCNK7 TYMP FOXO6 GJB7 SLC16A8 MMP21 CITED4 H4C11 D2HGDH LTBP4 RNF207 LRRC36 WFDC13 CTU1 SPATC1L TRAPPC12 AGRN CYP2A6 IER5L ADGRF3 NPIPB9 CYBA LHB MADCAM1 MESP1 RTN4RL2 ADM5 DOHH CHADL ENG BIK AMN CFD FSCN2 CRX FAM43A PEX11G EID3 GGN MZT2A FAM171A2 TMEFF1 ZNF837 C11orf91 HS3ST3A1 CEBPB DCST2 TNFRSF6B HBG1 ZNF579 C20orf204 NPIPA7 MACROH2A2 NKX6-2 PIEZO1 CEP170B PRKCG C2orf81 DUSP23 INTS1 STIMATE-MUSTN1 ABHD16B TH SAMD15 H2AC20 CFAP119 CAPN15 DEMA1 FAAP20 ABHD17A EFNA4-EFNA3 AZGP1 TMOD1 ATAD3C SLX9 GATD1 CCDC183 SCARF2 CHCHD10 CBARP ASIC3 CEBPD MAMDC4 RSKR MPPE1 C1orf122 COL1A1 ARVCF HLX SPTBN5 ENDOG TMEM266 F2RL3 LYL1 SPACA6 LMNTD2 INAFM1 SLC9B2 ATP5F1D PLEKHG4B KCNC4 UTP14C XAGE1A FCGBP THEM5 ATP5ME C1orf35 HAS1 OPN1SW SACK1H MED16 RASSF10 CEMP1 PITX1 RADIL GPR183 TNFRSF13C SAXO3 AS3MT LILRB3 CD5 TLCD3B H2BC1 CCDC17 MZT2B MEX3D CAVIN3 RAET1E APOE SLC26A1 SLC22A1 ZNF703 ACAP3 MAB21L2 TEPSIN TCIRG1 PRR36 SYCE1 ENKD1 ESPN MTLN RBM14-RBM4 DNAJB7 TRPC5 RNF208 VASN AGBL3 NTNG2 TBX1 AMH C22orf23 ALOX12 H3C15 MYO1H ZNF775 HES7 RHD PKMYT1 NDUFS7 SPATA32 H3C2 F12 ZDHHC11B UPK3B LRRC26 GCOM1 DNASE1L2 SPATA31D4 SCO2 DUS3L SCRG1 PPDPF OR2A42 DCST1 TMEM238 ZNF750 TMEM145 PLPPR3 CTXN1 LRRC73 NICOL1 PLEC OPLAH PLAC8L1 SPANXC DUSP28 MYH3 EDDM13 FBXL8 PRSS55 UCN IL11RA FBXO16 AVIL ZNF596 ANTKMT BAIAP3 ADAT3 SELENOO PIDD1 MYO15B TNF FGF22 CAPS H1-10 CASKIN1 CYSRT1 PLXNB3 ZNF688 ACTL10 ITPKA PANX2 SIGLEC15 MIF SLC25A34 SPPL2B NDUFS6 SP5 H2AC11 SPDYE12 MAFB MUC5AC SPDYE16 CCDC85B CCDC194 GRIN1 CPNE5 FOXD3 FAM20C SCX RABAC1 FAM229A NOC4L TELO2 ALDH1L2 KLF14 HELZ2 ADAMTS7 FAM86B2 CHST6 EMILIN1 TPGS1 KCNG2 URGCP-MRPS24 DDT SLC67A1 IKZF3 C7orf25 MAP1S POLR2J3 RFTN2 MFSD2B ASB16 HBB MYH11 TMEM160 RNASE10 NTN3 HSD17B3 FBRSL1 ZNF593 LIME1 JOSD2 GPT KCNV2 ACHE H4C14 NOTCH1 NHERF2 PPAN-P2RY11 RPLP2 HES4 ACAP1 MAB21L3 H2AC18 SHANK3 PODNL1 PIGQ C2CD4D NUTM2A NDUFB7 HAGHL DND1 LOXL1 RGPD3 ASIP PGLYRP3 SMIM39 ISG15 SAMD11 ZNF503 TNRC18 RUNDC3A RNF126 EDARADD ZFPM1 CNTN2 SCART1 KLHL35 EPCIP FLRT1 CNFN PCDHGA6 CACNG7 CCDC78 NDUFS5 PKD1 TAS1R3 CDK5R2 IDUA WDR97 METRN EPPK1 PDF HBG2 SKOR1 SLC33A2 TEDC1 NFATC1 SEMA4A STAG3 ODAD4 MKRN2OS CLDN3 NIPAL4 NPIPA3 LRRC19 ZNF296 NTF4 RAB40AL NOXA1 PCSK4 FAM110A TVP23C-CDRT4 H2AC13 TLNRD1 ACCS IQCJ-SCHIP1 FAM131C AHDC1 KRT86 GDF1 IGFBP7 HBA1 AHRR

Column: 12935_2025_3854_MOESM1_ESM.xlsx-Gen_ontology_UG-Unnamed_2
Genes (140): KCP SOD3 LAMA5 PGLYRP3 NRTN SOX15 C1orf35 HBB ALDH8A1 NTF4 AZGP1 EDARADD AGRN ODAD4 A1BG PSAPL1 MEF2B AMH PKD1 SPATA46 TNF AHDC1 H3C10 RTN4RL2 ACHE PCSK6 RNASE10 BCAR1 AMN ZNF750 PLCG2 DNASE1L2 H4C12 AKR7A3 F2RL3 CPNE5 NTN3 TOR4A NMU KCNG2 PCDHGA11 FCGBP H2AC11 H4C11 GATD1 LTBP3 SIGLEC16 DDT ADM5 RPL27 TSPO UTP14C IDUA MUC4 PLEC EMILIN1 SCRIB UCN RPLP2 MYH3 H3C13 PGM5 F12 SPATA31D4 HBA1 H2AC17 APOE PLA2G4B CCDC85B ECM2 GGN MIF COL1A1 CLDN3 EPCIP HES4 H4C14 TESMIN CFD ALK FGF22 H2AC13 EDDM13 ARVCF MYH11 LRRC26 SCX CLIC3 NAPRT ALOX12 LOXL1 NPIPB9 MMP21 NKX6-2 MUC5AC ENG H2AC18 CNTN2 H2AC20 CYSRT1 H2AC15 CILP2 CHMP6 GPT HRNR IL11RA TNFRSF6B ADAMTS7 CEMP1 H3C15 NOTCH1 SLC26A8 FAM20C IGFBP7 FOXD3 ISG15 ALDH1L2 H3-4 MACROH2A2 TYMP MATN1 ASGR1 LTBP4 NTNG2 NHERF2 PCDHGB4 H2AC6 HAS1 PPDPF CRX PCDHGA12 VASN H2BC14 LHB H2AC19 PCDHGA6 H3C2 FLRT1 FAM174C MADCAM1

Column: 12935_2025_3854_MOESM1_ESM.xlsx-Gen_ontology_UG-Unnamed_3
Genes (139): MATN1 RNASE10 NTN3 AHDC1 ALDH8A1 PLA2G4B CFD RTN4RL2 PCSK6 MADCAM1 H2AC15 GPT EDDM13 SPATA31D4 COL1A1 TNF H2AC20 AMH MYH3 SCX H3C15 LHB NHERF2 NOTCH1 F2RL3 HBB ODAD4 H2AC17 ALK NTF4 LTBP4 PGLYRP3 DNASE1L2 H2AC18 MYH11 HRNR EMILIN1 NMU CRX FAM174C HBA1 H4C11 HAS1 SOD3 PCDHGA12 CLDN3 H2BC14 EDARADD UTP14C MMP21 PLCG2 NAPRT KCNG2 H2AC13 MACROH2A2 PCDHGA11 NPIPB9 TOR4A C1orf35 NTNG2 DDT H3C2 APOE ACHE SPATA46 A1BG LTBP3 PPDPF CHMP6 PCDHGB4 VASN H2AC19 CCDC85B H3-4 LRRC26 CLIC3 EPCIP AKR7A3 UCN IL11RA RPL27 RPLP2 CYSRT1 LOXL1 ECM2 NRTN HES4 F12 H3C13 GATD1 H4C14 ZNF750 MIF FCGBP LAMA5 FOXD3 GGN PKD1 CPNE5 PSAPL1 AMN TESMIN AZGP1 KCP AGRN SIGLEC16 TNFRSF6B ISG15 ARVCF ALDH1L2 MUC5AC FLRT1 SCRIB PGM5 TSPO H4C12 CEMP1 ALOX12 IDUA SOX15 TYMP NKX6-2 PCDHGA6 IGFBP7 ENG SLC26A8 H3C10 H2AC11 CNTN2 ADAMTS7 BCAR1 FGF22 MUC4 H2AC6 ADM5 ASGR1 PLEC FAM20C CILP2

Column: 12935_2025_3854_MOESM1_ESM.xlsx-Downregulated_Genes_DG-Name
Genes (92): TMEM182 NXF3 TRAM1 BEST3 LIMS3 FAM227B SULT1A4 ARL14 SLITRK6 ODAPH A2M FKBP2 CLEC2B ELAVL2 GOLT1B PSORS1C2 PRSS35 FAM241A UBE2D1 PTCH2 TC2N IER3IP1 ERVV-2 USP6 KLRC1 RUMY1 SCAMP1 PEDS1-UBE2V1 RUNDC3B AGAP2 SLC6A12 ANGPT1 KLHL38 HNRNPA1L3 DDI2 CNTN1 ARHGAP20 FAM47E-STBD1 GKN2 LRRC15 SHLD3 UBE2B LDLRAD2 AKNAD1 PLCXD3 GNAZ TLCD4-RWDD3 REEP1 XKR9 THAP2 CDRT4 HPGD BMP3 CKLF-CMTM1 FMC1 SEMA6D CFAP126 RIMBP3 CPED1 NAALAD2 ETFRF1 NCOR2 KIAA0408 TMED7 NME1-NME2 PSG7 PKIB DNAI4 RCBTB2 CFAP300 MYCT1 CCDC39 MPP7 SYT7 APCS FAM117A LYSMD3 IGFBP5 DYNLT3 RASSF9 TBC1D3B LRAT TUBB2B SERPINE2 CHRNA7 ERBB4 IFNAR2-IL10RB LUM VSTM5 NUTM2B NPY1R KLRK1

Column: 12935_2025_3854_MOESM1_ESM.xlsx-Downregulated_Genes_DG-Gene_ID; 12935_2025_3854_MOESM1_ESM.xlsx-Downregulated_Genes_DG-ENSEMBL
Genes (92): FAM47E-STBD1 PRSS35 USP6 ODAPH DDI2 SHLD3 PEDS1-UBE2V1 TC2N KIAA0408 CFAP300 TBC1D3B FKBP2 TLCD4-RWDD3 NME1-NME2 CLEC2B RIMBP3 NXF3 ANGPT1 KLHL38 PKIB LRRC15 RCBTB2 LIMS3 ELAVL2 SEMA6D RUMY1 IER3IP1 PSG7 NUTM2B XKR9 CFAP126 CNTN1 CPED1 NAALAD2 LYSMD3 ERBB4 SLITRK6 IFNAR2-IL10RB FMC1 CDRT4 TRAM1 GOLT1B DYNLT3 SYT7 RASSF9 ERVV-2 LDLRAD2 PSORS1C2 LRAT KLRK1 AGAP2 SERPINE2 THAP2 ETFRF1 PLCXD3 SULT1A4 BEST3 REEP1 RUNDC3B TMEM182 ARHGAP20 NPY1R FAM241A UBE2B IGFBP5 CHRNA7 APCS BMP3 VSTM5 HPGD CCDC39 PTCH2 MYCT1 DNAI4 TUBB2B AKNAD1 ARL14 CKLF-CMTM1 UBE2D1 FAM227B KLRC1 TMED7 SLC6A12 GKN2 SCAMP1 A2M LUM FAM117A HNRNPA1L3 MPP7 VAMP7 GNAZ

Column: 12935_2025_3854_MOESM1_ESM.xlsx-Gen_ontology_DG-Unnamed_1
Genes (50): IGFBP5 GOLT1B NCOR2 USP6 SEMA6D XKR9 NPY1R SLITRK6 NAALAD2 ERBB4 IER3IP1 ARHGAP20 VSTM5 ANGPT1 KLRC1 LIMS3 CHRNA7 PLCXD3 PTCH2 RASSF9 ARL14 UBE2B SYT7 AGAP2 PSG7 TBC1D3B IFNAR2-IL10RB TRAM1 MYCT1 REEP1 MPP7 CLEC2B TLCD4-RWDD3 BEST3 ERVV-2 DDI2 VAMP7 FAM241A BMP3 LDLRAD2 SLC6A12 LRRC15 LYSMD3 SCAMP1 GNAZ CNTN1 CKLF-CMTM1 FKBP2 KLRK1 TMEM182

Column: 12935_2025_3854_MOESM1_ESM.xlsx-Gen_ontology_DG-Unnamed_2
Genes (49): LRRC15 UBE2B MYCT1 SLITRK6 IGFBP5 BMP3 AGAP2 SEMA6D CNTN1 PSG7 FKBP2 FAM241A ANGPT1 SLC6A12 SCAMP1 NAALAD2 IER3IP1 ERVV-2 ERBB4 VSTM5 VAMP7 ARL14 TBC1D3B LDLRAD2 REEP1 GNAZ KLRC1 TLCD4-RWDD3 BEST3 SYT7 ARHGAP20 DDI2 TMEM182 CLEC2B LIMS3 CHRNA7 LYSMD3 KLRK1 CKLF-CMTM1 TRAM1 GOLT1B USP6 MPP7 PLCXD3 XKR9 RASSF9 NPY1R IFNAR2-IL10RB PTCH2
